Source: Rummagene, which extracts columns of genes from supplementary tables. Genes are given as human symbols even where the study used another organism, and not in the table's order.

Genes (6): SLC17A9, NPC1, SLC12A2, ABCA3, NPC2, ATP8A1
Column: cells-11-00045.nxml--Ion_Channel
Caption: the neonate [4]. Since then, our knowledge about the LB has been continuously expanding (**Table 1**)  Channels and transporters that have been identified on LBs and for which a function and/or a possible relevance in lung disease has been reported. The table does not list channels and transporters identified on LBs for which no physiological function has been described so farABCA3ATP8A1LIMP-2/SCARB2NPC1NPC2V-ATPase subunitsP2X4SLC12A2VNUT

Paper: PMC8750383
